Paper: PMC9048129
Gene lists read by software from the paper's tables and supplementary files (Rummagene). Names were converted to human gene symbols, whatever the organism studied; row order is not kept.

Column: v1.xml-Table_1-Gene
Genes (6): DNAJC10, DNAJC12, DNAJC13, DNAJC5, DNAJC6, GAK
